Paper: PMC3636059
Gene lists read by software from the paper's tables and supplementary files (Rummagene). Names were converted to human gene symbols, whatever the organism studied; row order is not kept.

Column: 1471-2105-14-92-S1.xlsx-mRs-DE-Symbols
Caption: limma package of Bioconductor [35] with the Benjamini and Hochberg’s (BH) correction method [36]. **1**  Additional file 1Differentially expressed miRNAs, TFs, and mRNAs. limma package from Bioconductor is used to identify differentially expressed miRNAs, TFs, and mRNAs  Click here for file
Genes (1646): NTAN1 SECISBP2L ENTPD2 UPK3B DLG3 GPR160 MTHFD2 GNAI2 PCDH1 PPL TNS4 OGFOD1 PPM1F CEP170B CDC42SE1 BCAS4 CNFN POGLUT2 ALDOC RAB17 LHPP RAB11FIP1 ADGRG1 ACTR6 ARHGAP8 ENSA ORAI2 YPEL3 P4HTM LARGE2 CLEC2B ZDHHC23 DNASE2 POR PIN1 ZNHIT6 HMGB1 TPD52 RPN2 ECI2 SFTA2 SOWAHA PRSS22 CYB5A CYP2S1 DOK7 OSBPL2 MYORG PROM2 ARHGEF16 SHCBP1 MDH2 TFF1 UQCRC2 KRT18 CRABP2 HJURP TMEM62 TSEN54 TAF9B LMBRD1 VKORC1 BTG3 CCNG2 S100A16 CTPS1 OSTM1 TRPC1 ALDH4A1 OSBPL8 PLAAT2 DMTN CDK10 CACFD1 EPHA1 ABCA12 RASAL1 SCYL3 ROGDI TINAGL1 TRAPPC9 PELI1 RANBP3 JAM3 FERMT2 PLXNB1 MINK1 P3H1 KALRN ACSL4 SYVN1 SYNGR2 RTCA ADD3 PIGO H1-0 BSPRY CDH2 REEP5 SAMD12 CRYBG2 ATP5IF1 ATP6V1A ANKRD28 NDUFB10 TMC4 SENP6 SEC61A2 STMN1 ATP5F1B CREG1 CRYL1 ELOVL5 FUT3 PDLIM4 DDR1 DLL1 RDH13 LAS1L EFNA4 RHOQ ASXL1 GDF2 SERPINE1 ACTRT3 TSPAN12 PPA2 CASP6 CELSR1 GNB4 TRIM29 AP1AR GOLGA8B VIPR1 NUP62CL PGAP3 HSD17B8 CHN1 PLA2G12A SF3A3 MTHFSD KRT23 TLE4 RNGTT ANAPC2 TMPRSS13 MTCL1 TPRN NREP C1orf216 MSN TMEM45A PIGV MACROH2A1 MISP FBN1 PGD GCN1 GCNT3 ITGB1BP1 DSP STX3 SH3YL1 MTARC2 TRIB1 RND1 PIK3CD NECTIN4 GSKIP NEBL PLS1 PGAP2 MPZL1 EEIG1 MARCHF9 BCL2L1 LAMP1 MSI1 KATNAL1 RAB1B AK2 UNC93A TMED2 GLI4 FBXW4 RAB11FIP4 NAA50 CYP20A1 GSR RNF208 COPZ1 FTH1 ENPP5 RPLP0 CCDC50 DSEL SH3BGRL2 SLC44A2 EIF4B RWDD2B EMC8 SGSM3 PLEKHF2 IGFBP7 GJB3 MAP3K14 KIF18B SLC3A2 INPP5J TMBIM4 GSDMB TNPO3 ZFP36 HDHD3 ANKRD22 EPS8L3 FZD5 GPATCH2 TRAK1 CYB5B NIBAN1 SEL1L3 ANO9 TSKU BCAT1 SLC67A1 TUBA1A PLAT PRAP1 BAG1 BICD1 GADD45G EPS8L2 IGFBP2 SLC44A4 PNMA2 WDR19 TMED10 MDFIC DUSP7 GMDS PITRM1 GNAS TRIM15 POLR2H GDPD3 SCCPDH ACAD8 ABLIM1 DPYD DPP9 FXYD3 PRPS1 ALDH3A1 TMEM134 CHMP2A RTN4 RHBDL1 MRPS35 SRGN NPDC1 VSIG10 ANKEF1 CLIC4 PTPMT1 DOCK4 HOOK2 CNOT8 DNAJC17 RASSF7 ETFA GGT6 COG3 CDC20 DALRD3 CNRIP1 BIRC5 CAPN8 MYLK STX16 CLBA1 DAP3 ADAP1 KIAA1671 BIK DPEP1 CBR4 ANK2 SCAMP2 CCDC6 KLK8 RLN2 MB BAIAP2L2 MFAP3L CAMK2N1 GIT2 CENPF HADH CDC50B LIX1L AMPD2 COX6A1 DCLK1 PFAS LYPD3 TBC1D17 TSPAN15 PRSS8 ALDH2 PEX13 IP6K1 ELOVL7 ACVR1B CTSV MGAT4B TRIM31 CLN3 ADIPOR1 KCNK6 TMEFF1 ARFIP1 ATP2B4 MAOA ZNRF2 CYB5R5 APEH HID1 DOCK10 PTGES2 POLK AKR1B1 MICAL1 RNF167 ST14 EOGT TASOR PIP4K2C BID PRSS2 SLC20A1 CDK17 CKAP2L ETNK1 TMEM187 RAPGEFL1 SLC43A3 ESPN TMEM186 TMPRSS2 FGG MCCC2 KHK RAB11FIP5 LTA4H FBXL7 LRRC8B KICS2 HIPK2 TMC5 ABCF2 TMEM39A NAV1 TNFRSF10A SOAT1 SLC11A2 NRIP3 RAB11A PERP GCHFR VAPB ARHGEF37 SMAGP BCR IDUA GCLC CNOT3 VAMP7 MPZL3 ARHGEF10 MIPEP SRSF9 GALNT12 EPN3 ARHGEF10L RIC8B TRIM68 FGF8 SNAPC1 PDK2 PLEKHA6 DSC2 SLC12A2 RAB32 TP53BP2 NECAP2 PRR15L SH3RF1 SLC12A7 OSMR CLDN3 SACS FCSK CEACAM6 TTC22 RABGAP1L PXMP4 NDUFA3 KLK11 C8orf82 AXIN2 BRI3BP CYP4F12 INTS14 TTC4 KRT13 SUDS3 KLK7 IL17RB BAP1 CLASP1 FCF1 RPL8 SLC25A10 PLEKHG3 HMGCS2 LHFPL6 TSLIG3C COLGALT1 PRKAG1 KIF4A SLC50A1 TMEM106C RAPGEF5 CHEK2 MED6 PRSS16 MTRR RASSF8 TXNRD3 SPOPL LY96 SLC52A3 FAM174B LARP1B MSL3 FAM13B BSCL2 VTCN1 SDHAF1 MALL SLC35B4 PIP4K2A SLC23A2 HACL2 KRABD4 BAG2 ARHGEF19 CNOT6 TRAF4 COL17A1 EIF4E SPPL3 CYB561 PCP4 SAPCD2 GFUS GNA12 ERBB2 GDE1 CTAGE9 WWTR1 ASMT ERG28 MKNK2 CRB3 EXOG COX4I1 WDR3 ARF6 SRC CAVIN1 CAPZA1 GGCT SEC63 PKP3 RWDD1 VWA1 RETREG2 GALNT3 AGFG2 FNDC4 TSPAN4 STX2 LDHAL6B PRR15 LNX1 SLC5A3 ITGBL1 PLEKHH1 DGAT1 DPH5 CSF1 PPIB SMUG1 SPATA46 GLS2 ATRN PAXX RAB3D LGALS4 CUL1 PHACTR2 NRG1 RMND5A LTBP3 ATP11A ABCA1 TNFSF13 CAP1 HSD11B2 MUC13 TMEM175 EVPL CLIC3 CAPN1 DTX4 IDH1 GPSM1 DIXDC1 SYNE1 PAIP2B MED28 NEK1 TRUB1 PHTF1 TPMT PPP2R1A ARHGAP17 ICE1 MGAT3 APLP2 ATP5ME IFNLR1 KRTCAP3 TFF3 PLEK2 EMG1 HNRNPA0 FRS2 ABAT CRACDL RTN3 SLC27A2 FLNA LPCAT4 MTMR11 RMND5B PLEKHH3 SLC37A4 ANGEL1 LRP5 STK17A ADGRL1 TAF6L AGR2 CDH17 B4GALNT3 RHOD CDK14 HDGFL3 MARVELD2 IQCE GPR35 MACC1 C18orf32 MCAM OSBPL6 GLB1L2 MARK2 GJB2 TTC7B LPAR2 CAPN10 PDCD2L SUGP2 TJP3 APOBEC3C HNRNPUL2 P2RX4 NOXO1 FMNL1 PYGO2 KLK1 ADI1 PKIA DNAJB6 ATXN7L3B MPND CALML4 CPT1A RFLNB ECE2 NF1 KLRG2 FGD1 EFCAB11 CTDSPL EPB41L3 CUTA REPS2 MT1X AFTPH RAB21 LLGL2 CDS1 LOXL2 VPS37C SERPINB5 CPSF7 GET4 CXCL16 NRARP LRRC8C NOL3 HEBP2 TYMS HS3ST1 FAM110C VGLL1 MUC3A CCKAR LAMA3 DYRK1B ABCC1 NAPRT GRB7 ARHGAP27 ALG13 APBA2 GLIPR1 GOT1 TMEM141 SLPI PPCS BICDL1 TTC39A CALD1 SLC9A6 RHPN2 RAD54L C11orf52 STRIP2 SLC1A1 HSD17B4 SACK1F EXPH5 LRRFIP1 AGR3 CXADR FRMD4A MSRB3 TMEM144 POLR1E PRRG4 SPATA2 DAAM1 PTPRM FUT6 SPINT2 RAB3IP TMPO H2AJ LYST FRMD6 RAB8B FARP1 CTNND1 SPINT1 FAM162A NUDT7 RDX LRRC73 ARFIP2 PTAR1 TNC DYNC1I2 RFTN1 LDAF1 HFE PPP1R16A TUBB GARIN5A PLEKHG6 SLC16A5 GPX1 POF1B RSPH1 ASB1 KLK10 KIF14 PRRC2B SMIM7 HYI SPATA2L OGDH SULT1A1 EMP3 RAB4A MAB21L4 CNKSR1 SC5D HDDC3 DEGS2 EXD3 HOOK1 HTATIP2 SLC37A1 HAUS7 NRDC DBNDD1 TLN1 ECH1 GJC1 TSPAN13 CHDH GOSR2 SEC23B NONO ABCA7 PALM2AKAP2 L2HGDH SORD PTPN3 WIPF1 RPL3 HMCES BCL2L14 CDC42EP5 SGTB BDH1 OCIAD1 EZR TTC38 PACSIN1 TRIM25 C9orf40 RIPK4 MPP1 LRTOMT NSMCE1 LIPH EPB41L1 PKIG LMBR1 CNTNAP1 TMX4 TSPAN1 NAV3 SPNS2 TLCD1 COBL CIAO3 KDF1 FKBP4 RAP1GAP SEMA4A RPL41 PRKCA FAAH ZDHHC12 EARS2 KRT19 SFN MEX3B BRD4 ABL2 ITGB6 GJB6 EXD2 TMCO6 MARCKS IL20RA BKGD PDE4DIP PEX11G CST6 ARL2BP EIF4A1 PLCB3 SYDE1 FHL1 SFR1 PRELID3B CNNM4 BMP7 PPA1 RGL3 UQCR10 CC2D1B AASS TNFRSF10D CAPZB LAMA5 SULT2B1 STARD10 KCNK1 VILL ZNRF3 SGPL1 SCD ANAPC16 KIF3C NGLY1 ASAP1 ME1 IFRD1 CD44 SLC25A37 DHRS7B ST3GAL3 SLC22A13 CTBP2 AP1S2 CXCR3 TET3 NSMAF CEP85L RAB15 SLC44A3 GPR176 FADS1 MFSD8 CMTM8 POPDC3 NMB FGF2 RECQL KPNB1 GPD2 ADIRF MUC16 PKP2 BAIAP2 EVC MTR CELF5 PLCD3 CBY1 CD59 SLC25A39 OCLN CAMSAP3 ALDH6A1 SEMA4G COQ6 RITA1 PWP1 ZFYVE21 INAVA CYSTM1 RNPEP RPS6KA1 DOK4 ACTR3 PPDPF SLC25A1 PTGES TSEN34 PAFAH1B2 RTKN CHMP4C DYNC2I2 EMC10 KRT6B S100P CYP51A1 CHRNA5 TK1 BRWD1 NFS1 TPD52L1 EPB41L4B MANSC1 PSEN1 PRMT2IP SH2D3A CDK18 TST FHOD3 AOX1 PPP1R18 PGCKA1 RAD9A SEPTIN11 TMEM158 SPRR1A ACTG1 PCBD1 POLR2G RMI2 STK10 MPZL2 JMJD6 REN ACOT11 DENND5A PLPP2 NAT1 GOLIM4 IL7R NUMA1 VAMP8 RUSC2 GRK2 TTC12 SLC25A11 TNK2 CTSL RGS16 SH3BP1 DIP2C UMPS ZC2HC1A ANXA3 FBXO34 ISOC1 RCC1 NCS1 PEX1 ERMP1 TNNI3 ITPRIP FGFR2 SLC25A25 DNAJA3 DNAJA1 SYNE4 SLC7A6 TRAF1 PTBP3 PATJ CACNG4 PDXK ING1 COPS8 MVD PSPC1 TIMP1 THEM6 PTPRU CMTM3 MCFD2 PIP5K1B MAP7D1 ACO1 FN1 TKFC TTC9 QDPR PRUNE1 CCDC88A ADAMTSL1 AKT3 IFFO1 ATP2C2 SRCAP CEP112 SEPSECS ANK3 LGALS1 ACAA1 LAMTOR3 LCN2 ANXA6 ABHD11 NUDT14 FAT2 SLC29A2 YIPF2 PIERCE1 NOA1 MUC1 EID1 SFXN4 HDAC1 IMPA1 PAFAH2 SELENOI CCDC120 PSD4 EIF5B TBC1D30 GRTP1 SLC35G2 HACD3 MAP4 GPD1L ERGIC3 CALU DEGS1 MCRIP2 RBMS1 LIMA1 AKT2 DYRK3 RAB26 MBD6 PLA2G10 SMIM14 NXPE3 MVK PRKAR2A GIPC2 DLC1 MYO1D TMX3 MLYCD GOLT1A AAGAB EPCAM TRPT1 TRAM2 TOB1 DOCK6 PRRG2 MRC2 RAD21 MAMLD1 QKI MOXD1 DENND4C S100A14 BICD2 C6orf136 ILDR1 CACNA1D BBLN SPRR3 ALDH3B2 BMP4 SLC25A4 CRACR2B CNTLN C14orf93 IGSF9 ARTN DKK3 NPNT TSFM AGTPBP1 DHRS1 EPS8L1 NELFA MIB2 CEACAM5 EPS15L1 HGD NRP1 CYB5R4 GGPS1 C9orf152 ITPK1 SMG7 TMEM43 CEP170 ITGA4 VCAN RALGPS1 BCKDHA ABCG2 STXBP2 ANO1 SMPDL3B TBC1D9B CACUL1 IKBKG APRT PIP4P2 TMEM184A ZER1 TRAPPC6A SCNN1A ATP11C NIN FAM216A CYC1 ECI1 MYL7 CCDC93 BCDIN3D ZNF512B MYL5 TMEM38A CDH3 SORL1 TTL IPO7 TRAF3 PWWP2B ZNHIT2 P2RY2 ACOX1 KCNE5 BTN3A3 IKBIP DAB2 CHST10 PFKP KLHDC4 USP48 PPP4C PRKD1 TSTD1 ETHE1 GSDME ST3GAL2 SLC39A9 ATP6V1C1 PRKCZ NOXA1 GALNT6 SLC33A2 ADAM15 C1orf115 ANTXR1 GLS RBM47 EFNA3 KCTD7 TACC2 C6orf132 CDH1 THNSL2 NF2 ICA1 YBX2 ALDH3A2 ALAD GALNT2 TRDMT1 WDR31 MRPL49 CBLC ANXA1 SCHIP1 MUC20 PAG1 BCAT2 TECR FLNC BNIP3 FMNL2 PLXNB2 H2BC5 PRDX2 MICAL3 CYP2J2 CCNO TWF1 PROSER1 ATP8B1 NMT2 ARHGAP32 FXR1 PIKFYVE RAB40C ARHGEF5 GCA B3GALT4 MAP4K4 PAK6 FNBP1 RTKN2 MCF2L FASN PTK6 ABCA2 ADCY6 MDFI LPIN1 ARSD ARSB CCDC51 GJB5 TMEM179B LRRC1 SHMT1 TMPRSS4 VIM ACY1 MAP7 YWHAQ NSFL1C STRADB ANXA9 SPOCK1 PDE9A SSH3 SYK ABHD17C CHMP4B FAM221A FLAD1 ZDHHC3 SPTBN1 RNF41 FBXL4 CDC42EP3 CNPPD1 FBXL6 TM7SF2 EPPK1 SIAE GID8 AREG ECHS1 LRATD2 SULT1A2 CNIH1 TLE2 CGN ITPKC TEX30 CNTNAP2 SETDB1 RNF216 RAB31 CCDC85C B3GNT3 HMGCL SLC44A1 KIAA0040 MBTPS1 GCH1 CC2D1A VIL1 MAL2 KLHL9 F11R TPT1 TNK1 FGFR1 SPIRE2 SERPINB1 TUBB2A VWA8 HUWE1 CORO1B FKBP7 FBXO2 SLC35H1 KLHL7 PEA15 SYT7 SCAMP1 CLMB MMP14 EFNA1 CAVIN3 HEG1 PARD6B MORF4L2 EMC9 EBPL SCOC DCXR MYO6 FIBP HSBP1L1 DVL3 OGFRL1 MACROD1 PRAG1 DAZAP2 AP1M1 SHROOM3 CD46 JAG2 TMBIM6 FAM110A TSPAN8 AP1M2 KBTBD4 ANPEP INTS5 PDIA3 GGCX FGFR4 SLC4A7 UNC93B1 STAP2 HNRNPL ESRP2 USH1C DPYSL3 ZBTB42 DCAF11 EVI2A SH3BGRL SIKE1 SLC2A4RG USP18 ERBB3 PAQR3 FKBP14 MAPK13 ARIH2 AUH ALS2CL PIK3C2B FUT1 ARF3 SEMA3F TTC39B CHD9 PIH1D1 TIMP2 SLFN12 SIGIRR SCMH1 PPP1R1B WDR47 MYH14 AP1B1 C18orf54 PLIN3 ALOX12B DPP3 EHHADH CHTOP L3HYPDH SUOX UTRN ZDHHC20 DZIP1 SACK1H MYO5C SWAP70 BTN2A2 GLYR1 FYN NHSL3 DHRS2 AKR7A3 NECTIN2 WDCP SPAG9 SENP8 TXLNA ENPP4 LSM4 LYZ SLC48A1 QSOX1 UROD ERP27 SGO2 DHCR7 ZYX ZCCHC24 ASL ABL1 EPB41L4A SPTLC2 SYTL1 JPH1 SDCBP2 STYK1 REEP6 VPREB3 RGS17 TUBB6 ARRDC1 SMARCB1 KLC3 SH3GLB2 NDEL1 C1orf116 SGK1 TNPO1 DEPDC5 RAB27A RNF141 COMTD1 SYT17 TC2N CTSC TACSTD2 NMU MAPK3 COL6A2 DMKN BAIAP2L1 ITGB4 SFTPD F2RL1 SVIP F12 KHSRP NUMB KCNQ1 NBEAL2 JTB BCAS1 TRPM2 UAP1 OXCT1 NT5C3A ELMO3 RNF43 MICB AXL NDUFB1 KITLG PARVB MAP3K3 GPATCH3 BAZ2A FAAH2 GSTO2 SPDL1 UBE2D3 NSMCE4A CAV1 XPNPEP1 RNF10 EFHD1 UPK2 IFI30 TMEM50A PMP22 SRPX NUP37 SGCB MGST2 IFNAR2 POLL AIDA LMTK2 FBP1 GAD2 GBE1 TSGA10 RAB25 MIA3 JUP NTF4 COQ5 MAP7D3 TGFB1I1 KDM6B LRBA FKBP15 MPP7 ACP6 KIDINS220 HNRNPF PGLYRP1 AAK1 TMEM54 SRGAP2C GOLPH3L ARHGAP26 BICDL2 CLDN7 TNFRSF25 VAMP4 SPART RNF170 EMP2 SLFN11 RUSC1 DENND2D NIPSNAP1 TUFM DRC12 PNKP SIRPA TMEM129 NUDT22 DDC AFAP1L1 ORMDL2 CPT2 TASP1 DSG2 FERMT1 GHITM FBXL3 EPHB3 RTL8C DGKQ ICOSLG ZDHHC2 KIF13B KRT8 CCS DNAL4 CSNK1E GIPC1 GRB10 IVL NSUN7 OTUB1 KLK6 ENOPH1 NPEPPS PRKACB YIF1B MICU3 CYLD LAD1 FEZ2 EBAG9 C19orf33 KIF22 MYDGF LRP12 CLDN4 GPT2 PDXDC1 BTN2A1 CYP4F3 MIF4GD APH1A MST1R SGPP2 TDRKH AGMAT NDUFAB1 NNMT TSLIG3A DUSP16 COX15 NOTCH3 SH2B3 OSBP FRAT2 DCAF5 CMTM4 IRGQ MMAB RIDA ATP8B2 RAB10 MROH1 MROH6 STAC RAB20 UQCC3 PRNP MTARC1 USP4 NTSR1 B4GALT1 EMC1 IGF2R ASS1 SELENBP1 SERINC2 EIF5A2 SYNM CNOT12 TRAFD1 TMSB15B PAK4 EXT2 PLEKHA7 HDGF CCT2 FAM120AOS EPHX2 CHCHD10 GOLGA5 STK32B TMEM45B GCOM1 FCER2 DAG1 ZC3HC1 TMEM125 ITGA5 PPCDC CD99L2 P3H2 NHERF1 PDCD4 TNNC1 PYM1 AIF1L KLHDC2 ESRP1 NME7 LNX2 RHOV WFDC2 NIPAL2 RAB6A MTUS1 AGK NOL6 TCEAL9 MT1G OSTF1 ACOT4 HYCC1 TMC6 COMT EPB41L2 LSR PLEKHA1 CPEB1 IL22RA1 MACF1 MAP1B GNPNAT1 FA2H MPHOSPH9 COX8A SEC24D CD9 SMARCD2 JADE1 MARVELD3 CLMP SLC75A1 PRSS3 PPIP5K1 SLC16A1 CCDC186 TACC1 PEX10 ZMYND12 MYO5B MMP15 SPARC FUT2 SPRYD4 EPB41L5 NDOR1 ANGEL2 RRAGC PEX7 SV2A C5AR2

Column: 1471-2105-14-92-S1.xlsx-TFs-DE-Symbols
Genes (98): IRF8 HIVEP2 SHOX2 BNC2 CREM CASZ1 BATF3 IRF6 ZNF629 CREB3L4 ZNF768 ZEB1 ZNF48 RXRA NR3C1 USF3 CUX1 ZNF524 FOS BARX2 ETS1 ZNF664 ZNF511 NR1H3 ZNF529 SP6 HOXC9 KLF4 MYBL1 FOXA1 MSX2 GRHL1 ETV5 ZNF165 TCF7L2 ASCL2 ESRRA ZNF225 ZNF467 FOXQ1 KLF5 ZEB2 ZFP62 ZNF219 NOC3L PBX1 LCOR TSHZ3 OSR2 CDX2 GRHL2 TCF4 CREB3L2 KLF12 XBP1 NR2F6 PATZ1 YY1 IRX4 SNAI2 ZNF175 HES4 JDP2 ZBTB45 ZNF449 EHF NRF1 ZNF697 PPARA DLX4 PHF20 IFI16 ZNF274 OVOL1 NCOA3 TWIST1 ZNF655 TEAD3 ELF5 NFIC SP4 OVOL2 ELK3 SLC30A9 HES1 NFIA ZNF688 ELF3 ZNF45 ZSCAN26 ZNF284 SREBF1 FOSL1 SPDEF ZNF696 TSC22D1 VDR HOXA7

Column: 1471-2105-14-92-S1.xlsx-TFs-DE-Ensembl_ID
Genes (95): TCF7L2 SLC30A9 JDP2 LCOR NOC3L BATF3 NR2F6 OSR2 SNAI2 BNC2 PATZ1 ZNF449 ETS1 FOSL1 HES1 ZEB2 HOXA7 DLX4 PPARA NCOA3 ASCL2 ZNF274 FOXQ1 CREM HOXC9 ZNF467 HIVEP2 MYBL1 SREBF1 ZNF511 TSC22D1 ZNF284 USF3 ZBTB45 ZNF524 RXRA TWIST1 CREB3L4 GRHL1 ZNF48 ZSCAN26 IRF6 ELF3 FOS SPDEF NFIC NR3C1 ZNF768 SP4 KLF5 VDR KLF4 ZFP62 ZNF45 ELF5 ELK3 IFI16 ZNF697 TCF4 NFIA HES4 CREB3L2 XBP1 FOXA1 YY1 ZNF529 ZNF664 NRF1 ZNF165 GRHL2 IRF8 CDX2 MSX2 BARX2 NR1H3 ZNF219 ZNF175 KLF12 PHF20 ZNF655 OVOL2 TSHZ3 OVOL1 TEAD3 PBX1 ZNF629 ESRRA IRX4 ZNF696 ZEB1 CASZ1 EHF SHOX2 ZNF785 SP6

Column: 1471-2105-14-92-S2.xlsx-miR-mR-Symbols
Caption: and promoter databases. To obtain the TF-miRNA target information, we use MIR@NT@N downloaded from [**2**]  Additional file 2Target information. The interactions that show the TF and miRNA target information. This information is used to initialise the searching space for Bayesian network learning  Click here for file
Genes (828): YIF1B STXBP2 PLEKHH3 ANKRD22 GSDMB SRPX AP1AR BCDIN3D PIKFYVE SELENBP1 TRPT1 PSPC1 ERBB3 FCSK TTC4 CTPS1 FKBP14 GGT6 GCN1 PLXNB1 PPP2R1A GOT1 TLE4 TIMP1 ALDH3B2 KCNK1 NGLY1 OSTF1 ATP5F1B ACY1 HFE SFTA2 HS3ST1 SORL1 KLC3 VAMP8 GPSM1 SOAT1 TKFC RHOV EMC1 ARSD LAS1L SUOX CHCHD10 KLHDC2 HIPK2 CAVIN3 S100A16 PTAR1 SRSF9 RAB3IP SULT2B1 DENND5A SLC44A4 UPK3B SPATA2 DIXDC1 CDS1 TUBB6 SPRR1A NSMAF TACSTD2 HUWE1 SPRR3 BSCL2 PITRM1 SMARCD2 DALRD3 SFXN4 TNC XPNPEP1 SIGIRR MTARC2 B3GALT4 EHHADH VPREB3 COX8A RIPK4 GOLT1A CNIH1 LMBRD1 CUTA RPN2 SYNE1 TMEM141 MPHOSPH9 NPNT LIMA1 ACP6 LPIN1 TNFSF13 SLC25A1 FGF8 ITGA5 HEBP2 PIN1 OSBPL2 RASSF8 MYLK SIKE1 MED6 YPEL3 SGPP2 NUP37 TPT1 ALDH4A1 RAP1GAP ASXL1 THNSL2 GNAI2 ELMO3 ECI2 WDR3 ZDHHC23 CCDC186 ADI1 CDC20 TPD52L1 STYK1 AGR3 CAPZB CCNG2 ANAPC2 KIDINS220 EPB41L2 TRPC1 SEC61A2 SEMA3F KIF14 NME7 MORF4L2 INTS5 NFS1 ERG28 NSMCE4A NTAN1 MVK CBLC YBX2 ICA1 GOLGA5 POLR1E DAG1 RSPH1 TMEM106C MCRIP2 VAMP7 AKT2 PYM1 YWHAQ EPS8L1 TMEM45A PRR15 ZYX IPO7 CAPZA1 SPIRE2 C1orf216 JAG2 CAPN10 ITGA4 HADH NF1 PLEKHG3 HOOK2 MIA3 LARP1B PLEKHG6 DZIP1 IGFBP2 BID KLK10 LPAR2 NT5C3A SGO2 SMARCB1 ASAP1 ANXA1 ZNHIT6 CAMK2N1 MPP1 BRWD1 RAB26 KBTBD4 ROGDI TUFM TASOR CRB3 PIP4K2C ATP8B1 NONO PEX10 PRPS1 MYH14 NDUFB10 FBXW4 COQ5 AP1S2 MCAM FNDC4 GJB6 LRRC1 DPYD INPP5J TOB1 EPS8L3 BCKDHA AKR7A3 DYNC1I2 EXOG NXPE3 LRRC8B RAD54L TRDMT1 TNFRSF25 DDC HNRNPL GADD45G FKBP15 FERMT2 TYMS CELF5 LHFPL6 PLIN3 REPS2 GNPNAT1 FBXL4 LLGL2 CC2D1B NRP1 TMEM187 CHN1 IKBKG GGPS1 USP48 DYRK3 PWWP2B WFDC2 FUT6 MIF4GD POLR2H POLR2G BCAS1 CHRNA5 SYDE1 ZDHHC20 BCAT2 AGTPBP1 BNIP3 MAPK13 FLAD1 TTC38 SUGP2 RFLNB OCLN NAA50 ST3GAL3 APRT FTH1 DHRS1 CNTLN ETFA DKK3 MTRR GCLC HNRNPUL2 SLC50A1 CCS TFF3 JTB ENTPD2 MGAT3 ZC3HC1 H2AJ KLHL7 TSEN34 PCDH1 GLIPR1 HACL2 CHMP4B LHPP SPAG9 SYT17 MCCC2 AFTPH TMEM54 PIP4K2A ABL2 ARHGEF10 DEPDC5 CRYL1 TMPRSS13 CLMB PPA2 PDIA3 BRD4 CHD9 ENSA SAMD12 SFTPD GLB1L2 KCNQ1 RAD9A PEX7 TMEM179B CXADR PDE9A PFKP L3HYPDH TMEM186 TNFRSF10A TTC39B TRIM15 APEH NIN GAD2 FUT3 SLC44A3 FGFR1 FBXO34 ENOPH1 OSBPL6 ITGB4 S100A14 TMEM50A CDC50B GALNT12 ILDR1 EXD2 FGG ATRN MINK1 DEGS1 UNC93B1 RITA1 TBC1D17 FZD5 DCAF5 BAG1 MED28 MYDGF FAAH2 RAB25 RANBP3 TMPRSS4 MIB2 EBAG9 ACTG1 ESRP1 MARVELD3 PCBD1 RAB21 CSF1 BICDL1 EXPH5 ENPP5 COL6A2 ALDOC CPT1A VWA8 TRAFD1 SLC37A4 ETHE1 ABCF2 MARVELD2 SPDL1 PGCKA1 DGAT1 RGS17 MLYCD ARHGEF10L WDR31 ALDH3A2 TMCO6 EPCAM PIP4P2 LARGE2 TASP1 SECISBP2L CYB5R4 CTBP2 ABHD11 ACTRT3 ABCA2 OGFOD1 STARD10 NRG1 CCT2 PKP3 FERMT1 LAMA3 CMTM8 C6orf132 PWP1 ZMYND12 CENPF SPPL3 RECQL CTSV SLC39A9 PLEK2 GGCX FLNC GCNT3 EPHX2 SEC23B ACAA1 CYP20A1 CPT2 FYN FXR1 NF2 SLC25A39 NHERF1 GRTP1 BICD1 SEL1L3 BAZ2A HSD11B2 VKORC1 MPP7 MAP7D1 FRS2 TMEM43 HDGF EPHA1 VIM HAUS7 GPR160 TJP3 SHCBP1 FBXL3 PPP1R18 RPL8 APOBEC3C CLBA1 CYB5A RMND5A ANO9 ASS1 PIERCE1 CRYBG2 SH2D3A OGDH SCYL3 GGCT DLC1 TRIM31 FN1 CTNND1 TMBIM4 ANKEF1 SORD MICAL1 CDK10 ASL RPS6KA1 MARK2 UTRN TRAF3 PDCD4 GOLGA8B SLC1A1 DNASE2 POF1B POLL RAB17 CD9 STRADB APH1A IFNLR1 POGLUT2 MDH2 SLC16A5 LRRC73 CALU RTL8C PAQR3 GSKIP SACK1F KLHDC4 CTSC RDX DENND4C HMCES IDUA PRRG4 GPR35 CHTOP PPCS KPNB1 RASSF7 TCEAL9 CASP6 IVL MTMR11 DPP9 LAMTOR3 NIPAL2 CEP85L ALG13 BCAS4 LNX1 RUSC2 ZFYVE21 DAP3 SSH3 RTKN2 ATP2B4 ECE2 EPB41L5 RUSC1 AGMAT FARP1 CNRIP1 ADD3 BTG3 CYP4F3 PTK6 EFNA1 SETDB1 OSBP SLC29A2 AGK PPIB CACUL1 LRRFIP1 ALDH2 PHTF1 ZFP36 SCHIP1 SENP6 IGFBP7 SYNE4 SMG7 AUH PTPRM MTCL1 SACS GJC1 ACO1 MRPS35 FRMD4A FGFR2 SCCPDH COX4I1 FRMD6 SGK1 ADAMTSL1 ADIRF RIDA NMU SERPINE1 ECH1 KLK11 CLMP IDH1 GNAS TTC39A DLL1 TSPAN8 DAB2 EPB41L1 TUBB ETNK1 SMPDL3B FHOD3 KDF1 ATP2C2 FBN1 COPS8 KLK6 SCAMP2 PIK3CD CALML4 RABGAP1L SPTBN1 RHOD CDK17 CTSL KCNE5 TWF1 CEP112 P4HTM PLPP2 TRAPPC6A MGST2 ELOVL5 IGF2R PERP IFRD1 CNFN ACTR6 ECHS1 RHPN2 MAP4 ZCCHC24 TSGA10 EIF4A1 EFNA4 TUBB2A P3H2 MBD6 POPDC3 RIC8B DNAJA1 MUC20 TRAF4 SMUG1 FAM221A NDEL1 RAB32 RGL3 PPA1 SRCAP DYNC2I2 KRT6B ACTR3 IQCE TSPAN4 TMEM125 MEX3B CNOT6 CYP51A1 C14orf93 ERMP1 RNF167 IMPA1 RTCA F2RL1 ABLIM1 CCNO SC5D KLK1 GARIN5A CCDC50 SLC2A4RG GSR COX6A1 DYRK1B EBPL SLC27A2 IL20RA PTPRU FNBP1 ZC2HC1A HSD17B8 SLFN12 TRAPPC9 AKT3 CRACR2B SCOC GCH1 ANK3 ZDHHC2 HSD17B4 TSPAN13 RLN2 HDHD3 C6orf136 SYVN1 PFAS TDRKH PRAP1 CBY1 EIF5B CREG1 NUP62CL C5AR2 AK2 UAP1 WIPF1 EMG1 FAM216A SLC44A1 TRIM68 TMEM62 DPP3 PLA2G12A ARIH2 COG3 DMKN P3H1 DEGS2 QKI DSG2 PRSS16 MVD ATP5IF1 CNOT12 CCDC51 TLN1 DOCK10 IFNAR2 FUT1 RBMS1 PIGO RNF170 SERPINB5 VGLL1 PCP4 PGD NRDC FBP1 STMN1 SEC24D CST6 H2BC5 SH3GLB2 TMPO MKNK2 EOGT LAMP1 ISOC1 ACOX1 GJB5 ADAP1 OSMR KRT23 UMPS CSNK1E P2RY2 NELFA NAT1 OCIAD1 MIPEP C9orf40 SLC20A1 SFR1 VCAN AGFG2 TGFB1I1 SLC3A2 PEX13 BAIAP2 PRKCZ GPX1 ABCA1 FLNA IFFO1 PDE4DIP NMB GALNT6 PRSS22 ITGB1BP1 TEX30 RMND5B RALGPS1 DHRS7B FIBP RAD21 TACC2 LDAF1 AASS RTN4 PPL ANXA3 KRT13 NUDT7 SELENOI GJB3 GRB7 BIK GIPC1 GPR176 GLS2 ANXA6 CHMP4C B3GNT3 FADS1 PRKD1 MPZL2 TMEFF1 EZR LSM4 RFTN1 SLC7A6 BAG2 SGCB APBA2 TTC12 TNS4 GALNT2 ZDHHC12 SHROOM3 STX16 RASAL1 FKBP7 NMT2 TMC5 FMNL1 CHEK2 AIF1L EXT2 ARHGEF5 JMJD6 HMGCL ASB1 ST3GAL2 GFUS TUBA1A STK32B GMDS ACAD8 CC2D1A ABHD17C HGD P2RX4 AP1M1 DOCK6 EVPL TC2N TSFM L2HGDH NRARP BAP1 MAMLD1 SYTL1 WDR47 TSLIG3A BKGD ING1 FGD1 BCL2L14 SLC25A10 KLK8 NSMCE1

Column: 1471-2105-14-92-S2.xlsx-miR-TF-Symbols
Genes (52): JDP2 NR2F6 FOS MSX2 NFIA ZNF524 SPDEF TSC22D1 CREM TCF7L2 ZEB2 KLF12 ESRRA ZSCAN26 TSHZ3 FOSL1 TCF4 GRHL1 NOC3L VDR GRHL2 BNC2 ZNF688 KLF5 IRX4 KLF4 ZNF467 OVOL1 ZNF274 NCOA3 PBX1 OSR2 XBP1 PHF20 ELF3 ELK3 FOXA1 ZEB1 CREB3L4 ZNF45 HES1 YY1 HIVEP2 SREBF1 NRF1 ZNF175 BARX2 ZNF655 ZNF449 NR3C1 ZNF529 CASZ1

Column: 1471-2105-14-92-S2.xlsx-TF-mR-Gene_symbol
Genes (10): HES1 CDX2 YY1 VDR PBX1 ETS1 NRF1 ZNF219 PPARA XBP1

Column: 1471-2105-14-92-S2.xlsx-TF-mR-Gene_Symbol
Genes (493): IGFBP7 ARHGEF5 CLIC3 GBE1 TRPM2 PKIG DNAJB6 CCDC186 PLXNB1 AGR2 TRIM25 NRIP3 XPNPEP1 HMGCL CELSR1 TACC1 TUBB6 ECHS1 COX15 PRRG2 DPP9 PGLYRP1 SEC23B PSPC1 CORO1B ASXL1 ETFA MAP3K3 SPATA2 CRYL1 RAB6A RAB11A RAB11FIP4 ARFIP1 PRAP1 MSI1 ATP11C RND1 MPP7 EPHA1 PRNP APRT PTPRU PRKD1 GNAS TP53BP2 CAVIN3 BCAS4 FHL1 SCAMP1 SCOC FBXL3 MARVELD3 TIMP1 GIT2 FRAT2 ATP6V1A NOL6 RAB4A RPN2 TFF1 DPYSL3 PTGES NMU CSNK1E MGST2 SLC12A7 SLC52A3 RAB1B OXCT1 RALGPS1 KCNE5 DEGS1 VIPR1 ZNHIT2 TST ABCA7 MKNK2 RNF41 RTKN SLC12A2 ECE2 KIF13B TNPO3 ENPP5 PSEN1 MUC16 CLBA1 HSD17B8 PDLIM4 ABLIM1 EMP3 GCA ITGA5 ATRN TRUB1 CHD9 B3GALT4 TMPO MED28 TNK2 ABL2 TGFB1I1 KRTCAP3 DPYD PAFAH2 NONO CAPZB BBLN PLCB3 RPS6KA1 GCN1 SMARCB1 SLC23A2 NDUFA3 FMNL1 LGALS4 CRABP2 EFNA1 RAB40C AXIN2 TSGA10 CNNM4 IFI30 CYP20A1 SLPI DLL1 OCIAD1 MAP7 ACY1 PWP1 ZC3HC1 TNNC1 PATJ CHN1 DYRK3 CCS NRP1 SFTPD RDX MIPEP CLIC4 ALDH3A2 USP48 RASAL1 CAP1 CTNND1 BCAT2 ZNRF2 DAB2 UPK3B PCDH1 FBP1 FASN MISP NFS1 LIPH EPB41L5 CRYBG2 RAB8B EIF4A1 SPIRE2 RTCA ADGRL1 SYT7 EBAG9 TMC5 DCXR ME1 PRKAG1 SYNE1 AREG NSFL1C FGF2 C14orf93 PIK3C2B ORMDL2 IQCE MYO5C SERPINB5 TMPRSS4 PTPRM ENTPD2 GRB10 ASB1 ANKRD28 BMP4 ABCA2 PIERCE1 MB CAMSAP3 UQCRC2 SCAMP2 AMPD2 ACAD8 KCNK6 NMT2 HMGB1 CNPPD1 DVL3 EIF5A2 SPINT1 GCNT3 ICA1 MDFI MRPL49 MT1X SEC24D RHBDL1 PEA15 PROM2 VAPB COL6A2 NSMCE1 BTN2A1 PPIB FLNC SCD CYP2S1 ADD3 PLPP2 GHITM ABAT NSMAF DNAJA1 RAB11FIP5 SLC39A9 ANAPC2 GPT2 TMEM38A SPARC GRTP1 MAP3K14 ABCA12 ERBB2 NOA1 CREG1 UAP1 IVL DLC1 DSC2 CAPN10 EPB41L2 CNOT8 CTSC RAB10 EIF5B MYDGF ADGRG1 RNF10 APLP2 ZYX SV2A PTGES2 NPEPPS MYLK ALAD CDC42EP3 SLC25A25 CPT1A IFRD1 RAB26 GSDME KIF3C KIDINS220 WDR31 SPPL3 ILDR1 CALD1 MVK CD44 CST6 SFN EXT2 VPS37C GRB7 PLAAT2 EFCAB11 TLE4 KCNK1 COMT PNKP PDE9A FBXL6 IL20RA MRC2 KPNB1 PRKACB GSR LNX2 MPP1 DKK3 TNFRSF10D PTK6 RAB17 SLC3A2 UMPS SORD LRBA RPL8 EBPL ARSD HID1 PAK6 TMC4 PHACTR2 TRAM2 FKBP4 ITPK1 AKT3 COL17A1 FGFR4 PIGV LAMP1 NEBL MTR HOOK1 NECTIN4 TFF3 MBD6 CYP4F3 JAM3 NOL3 CYC1 FGFR1 PDK2 MORF4L2 ITPKC TTL HSD11B2 MTRR QKI MCFD2 CAVIN1 PSD4 POLL COPZ1 EFHD1 APOBEC3C PARVB KRT23 FBXO2 C18orf54 MSRB3 ING1 TRIM68 ACTG1 EPS8L2 ECI1 ITGB1BP1 F12 SOAT1 PRPS1 EFNA3 TLE2 STAC FLNA ARHGEF16 PPP4C RANBP3 AP1B1 SEMA3F PDXK GAD2 MAL2 KIAA0040 DGAT1 MAPK13 ACOX1 RAB11FIP1 BAZ2A PEX1 PLEKHA6 MCF2L AKR7A3 PKP2 CNTNAP1 ALDOC VILL CRB3 VGLL1 B4GALT1 MGAT3 BAG1 ATP8B2 ACTR6 PKP3 LGALS1 VPREB3 AP1M2 FGF8 TNPO1 FADS1 BRD4 DDC MAP4 SHMT1 GMDS MYO6 CACNA1D MYL7 BCKDHA DPEP1 PIK3CD OTUB1 USH1C DSP RIPK4 ALDH4A1 OSBPL2 DNASE2 KLK11 TRAF4 CYB561 GPX1 EVPL FBXL7 TOB1 LMTK2 BAP1 DYRK1B RNF167 CCT2 UBE2D3 HEBP2 GOSR2 SSH3 TSPAN1 ECH1 CDC42SE1 SAPCD2 RGS17 CAPN1 NT5C3A MRPS35 GPR160 EPS8L3 BMP7 ALDH3B2 CD9 HACL2 CDH3 COLGALT1 TRAF3 MUC13 LYST STX16 MAP1B YPEL3 PTPN3 VAMP4 ARHGAP27 BCAT1 LRRC73 PIN1 RTN3 DHRS2 PEX11G FKBP7 RAB21 REPS2 PLEKHF2 TRIM31 MTHFD2 DYNC2I2 PLEK2 EPHX2 AOX1 JADE1 FUT1 GID8 IFNLR1 BICD2 ACSL4 TDRKH SLC43A3 TRPC1 ALDH6A1 TMPRSS2 TNK1 CENPF CAV1 RAD21 SH3GLB2 VWA8 NOTCH3 SPTLC2 OSTF1 FXYD3 LHFPL6 BIRC5 COG3 STK32B

Column: 1471-2105-14-92-S2.xlsx-Tf-Tf-Gene_symbol
Genes (8): XBP1 NRF1 HES1 ZNF219 ETS1 YY1 PPARA VDR

Column: 1471-2105-14-92-S2.xlsx-Tf-Tf-Gene_Symbol
Genes (30): ZNF219 OSR2 ZNF524 ZNF284 MSX2 PHF20 HES1 SHOX2 SNAI2 JDP2 KLF12 KLF5 OVOL1 SLC30A9 ESRRA XBP1 ZNF449 NR2F6 MYBL1 IRX4 ZNF274 ZNF175 ZSCAN26 KLF4 FOSL1 NR1H3 NFIC SPDEF ZNF629 ELF3
